Paper: PMC13542801
Source: Rummagene, which extracts columns of genes from supplementary tables. Genes are given as human symbols even where the study used another organism, and not in the table's order.

Column: jogh-16-04311-s001.pdf-10-ProbeID; jogh-16-04311-s001.pdf-10-Gene
Genes (28): FAM110D ARF4 ESYT3 C3orf38 FLVCR1 SMG5 CR1 SCARA3 PRSS36 SNX32 BGLAP NME9 SLC9B1 HSPBAP1 KLHL21 SPARCL1 NICN1 WFS1 SCD5 ACE FIBP ZNF654 CISD2 SPC25 GGCX ZNF232 CASS4 LIFR

Column: jogh-16-04311-s001.pdf-11-ENSG00000170571; jogh-16-04311-s001.pdf-11-EMB
Genes (26): DMGDH ANK1 C8orf58 AP3S2 BTBD7 DNLZ SEC31B FAM8A1 PCM1 FIBP ALG5 HNF1A LAYN ROS1 RTRAF BEND7 EPHB6 RABGAP1 TEX15 TRPV6 DCDC1 FADS1 INA CTSW CCDC88C SNX32

Column: jogh-16-04311-s001.pdf-12-ENSG00000260769; jogh-16-04311-s001.pdf-12-RP11-491F9_5
Genes (29): ITGA3 VAPB ZNF668 MC4R BCAR1 UBE2Z BCKDK CTSH LRRC37A2 DTNA USP36 KCNN4 L3MBTL2 KISS1R RAVER2 PABPC4 NSF SPPL2C PLEKHM1 INPP5D NBR1 RBL2 SLC5A4 APOL2 STPG1 CASS4 PRUNE1 SMAD4 CTSW

Column: jogh-16-04311-s001.pdf-13-ENSG00000160781; jogh-16-04311-s001.pdf-13-PAQR6
Genes (30): B3GNT2 CCR3 PPIP5K2 DHRS9 P4HTM CEP68 CASP3 TMEM79 FLOT1 FLVCR1 TASOR SLC41A3 AP3B1 DCLK2 NFXL1 RAB29 SMG5 CCR1 C3orf38 RFT1 CASP8 ABCF3 SIDT1 RPL22L1 GLMP C2orf69 LAMC1 QRICH1 SCAP JMY

Column: jogh-16-04311-s001.pdf-14-ENSG00000137331
Genes (30): PIDD1 AKR1C2 BIN3 CDKN2B HLA-DQA1 SNX15 MICA BEND7 RNASET2 SEC16A MED23 ARG1 AKR1C1 CCDC167 C4B HLA-DQB2 POU5F1 UNC5B NDUFB8 DHTKD1 CHCHD7 HIF1AN C8orf58 STN1 CAT TP53INP1 CCAR2 UBAP1 SEC31B DNLZ

Column: jogh-16-04311-s001.pdf-15-ENSG00000172977
Genes (28): GCDH ARL17B RCCD1 TIGAR DNASE1 BTBD7 CCDC200 PEAK1 MON1B NME2 LRRC37A MED16 MAU2 MAP1S CFL1 ARL4D CALCOCO2 CHD4 ZNF486 NEMP1 FBRSL1 ZZEF1 ZNF606 SNX32 SNX11 TAGLN CTSH DMPK
